Paper: PMC12042543
Source: Rummagene, which extracts columns of genes from supplementary tables. Genes are given as human symbols even where the study used another organism, and not in the table's order.

Column: 12916_2025_4074_MOESM1_ESM.xlsx-Sheet5-Unnamed_3
Genes (6): MS4A1, QRFPR, GATA4, WNT3A, PIWIL1, CHST8
